Paper: PMC11832612
Gene lists read by software from the paper's tables and supplementary files (Rummagene). Names were converted to human gene symbols, whatever the organism studied; row order is not kept.

Column: 11060_2024_Article_4913.nxml-Table_2-Genes; 11060_2024_4913_MOESM1_ESM.pdf-1-CH_only
Genes (7): SOX9 KLF4 ACAN PAX9 HOXA5 SHH CD24
